Gene lists read by software from the paper's tables and supplementary files (Rummagene). Names were converted to human gene symbols, whatever the organism studied; row order is not kept.

Genes (5): ATP8A1 SPECC1 TJP1 HPGD PSMC1
Column: CTM2-15-e70439-s001.pdf-0-Unnamed_6

Genes (5): KIF13A RASGRF1 CSPP1 CFB BCL2L2
Column: CTM2-15-e70439-s001.pdf-0-Unnamed_11

Genes (12): SPP1 DMBT1 COL6A2 BPIFA1 CFB P3H3 CXCL1 CXCL3 CXCL8 TNC MMP1 CXCL5
Column: CTM2-15-e70439-s017.xlsx-Sheet1-Supplementary_Table_5_Cox_proportional_hazards_regression_results_of_17_gene_signatures

Paper: PMC12373976
